Paper: PMC7028128
Gene lists read by software from the paper's tables and supplementary files (Rummagene). Names were converted to human gene symbols, whatever the organism studied; row order is not kept.

Column: JCP-235-4198-s008.xlsx-Sheet1-Unnamed_1
Caption: Supporting information  Click here for additional data file
Genes (258): ABCA12 ABCA2 ABCD1 ABL2 ACOT11 ACP3 ACSL4 ADAMTS12 ADAMTS6 ADCY3 ADCY9 AEBP1 AGMO AGPAT4 AHNAK AIF1L ALK ANXA13 APBB2 ARHGAP33 ARID3B ARRB1 ARRDC4 ATL3 ATP2B4 B4GALT1 BBS5 BDKRB2 BEND5 BGN BMAL2 BPTF CALCOCO1 CAMK1D CAVIN1 CCDC121 CCDC78 CCDC88C CCNG1 CD101 CD19 CDSN CEBPZOS CHD6 CHML CHRNE CHST3 CIT CLCN4 CLIP4 CNTF COL3A1 COL5A1 COMT CRNN CSDC2 CSPG4 CTHRC1 CTSD CXCR1 DDR2 DENND11 DGKH DGKI DHRS13 DIAPH2 DPYS DPYSL2 DST DUT DYNC2LI1 EAF2 EDN1 EDNRB EHD2 ELAPOR2 ELFN2 ELK4 EPAS1 EPG5 ERI2 EVA1A EVI5L FAM168A FCSK FGFBP1 FKBP9 FLNC FN1 FOXC2 FRAS1 FRY FUNDC2 GALNT8 GAPDHS GCSH GGCT GNAZ GRIK1 GRK4 GTF3C4 GXYLT1 HIVEP3 HJURP HOXA5 HS3ST1 HSPG2 IFI44 IFIT2 IGFBP5 IGSF9B INO80D ISG15 ISG20 ITGB3 JCAD JCHAIN KAT6A KCNA2 KCNRG KLF12 KMT2D KREMEN1 LAMA5 LCMT1 LIMD1 LIMS2 LIPH LNPEP LRP1 LRP4 LRRC49 LRRC58 LSM5 LYRM1 LYSMD2 MAF MAP3K2 MAP3K9 MAP6D1 MED12 MINDY4 MMP13 MRPS18C MTCL2 MX1 MYH10 MYH9 MYO1D NECAP1 NFATC1 NIPA1 NR4A3 NTN1 NUDT7 NUP188 OBSCN P2RX7 PECR PFKFB2 PFKL PHC3 PIGP PIRT PKD1 PKNOX2 PLEC PLXDC2 PLXND1 PNMA1 POLR2A PPM1L PRR15 PSMA8 PTPN14 QTGAL RAB38 RAB43 RAET1E REL RET RGS9BP RPIA RPS6KA2 RSAD2 RUNX1 RYR2 SANBR SCARA3 SCD SDK2 SEL1L SEMA6A SERPINE1 SETD7 SETD9 SH3GL1 SHROOM4 SIGIRR SIPA1L3 SIRT4 SLC16A4 SLC26A4 SLC2A9 SLC43A2 SLC7A1 SLC7A11 SLC9A1 SNRPE SOCS7 SPTBN1 STAC2 STAP1 STAT6 STK32A STON2 SVEP1 SYNE2 SYNE3 SYNPO2 TANC2 TEAD1 TET1 TEX9 TGFBR3 THRA TIFA TM6SF1 TMED8 TMEM116 TMEM154 TMEM243 TMEM74 TNS1 TNS4 TOX TRERF1 TRIM46 TRIM56 TRIM9 TRIOBP TSPAN15 TTLL11 TTPAL UGGT1 USF3 VCL VSTM4 VWF WDFY3 WNK2 WNT7A ZBTB37 ZCRB1 ZFP3 ZNF165 ZNF774 ZSCAN26
